Paper: PMC12753659
Gene lists read by software from the paper's tables and supplementary files (Rummagene). Names were converted to human gene symbols, whatever the organism studied; row order is not kept.

Column: 41598_2025_Article_29750.nxml-Table_4-Unnamed_0
Genes (10): ATP5PF F8 F3 MAMLD1 F9 F7 F10 F12 F5 F11

Column: 41598_2025_Article_29750.nxml-Table_8-F; 41598_2025_29750_MOESM1_ESM.docx-0-NO
Genes (11): F3 F10 ATP5PF F8 F7 F2 F5 MAMLD1 F9 F11 F12

Column: 41598_2025_Article_29750.nxml-Table_12-F; 41598_2025_Article_29750.nxml-Table_13-F; 41598_2025_Article_29750.nxml-Table_14-F; 41598_2025_29750_MOESM1_ESM.docx-2-NO
Genes (10): F12 ATP5PF F2 F7 F11 F9 F3 F10 F5 F8
